Paper: PMC12618068 (part 1 of 3)
Gene lists read by software from the paper's tables and supplementary files (Rummagene). Names were converted to human gene symbols, whatever the organism studied; row order is not kept.

Column: jci-135-182100-s298.xlsx-PTBP1Test-UCSC_RefGene_Name
Genes (873): AAAS, ABCA3, ABCB8, ABHD5, ACACB, ACAD9, ACAT2, ACRBP, ACTA1, ACTC1, ACTN2, ACTN3, ACVRL1, ADAM19, ADAMTS17, ADAMTSL5, ADARB2, ADCY3, ADGRA1, ADGRA2, ADORA2A, AGBL2, AGFG2, AGRN, AHDC1, AHRR, AIM2, AKAP10, ALDH3A1, ALG6, ALK, ALX4, AMZ1, ANKRD11, ANKRD33B, ANO8, ANO9, ANPEP, ANTKMT, ANXA3, ANXA4, AP2A2, AP3S1, APCDD1, APOB, APOM, AQP2, AQR, ARHGEF10, ARHGEF10L, ARHGEF15, ARHGEF17, ARID3A, ARID5B, ARSJ, ASB1, ASB16, ASPSCR1, ASTL, ATP1A3, ATP6V1B1, ATRNL1, B3GNT7, B3GNT9, B4GALT3, BAHCC1, BAIAP2L2, BATF, BCL3, BCL6B, BCL9L, BEAN1, BEST4, BGLAP, BICC1, BICDL2, BIK, BLVRB, BMAL2, BNIP3, BOC, BRCA2, BSN, BTBD18, C10orf90, C22orf31, CA4, CABLES2, CACNA2D3, CACNA2D4, CALHM1, CAMTA1, CAPZB, CARD11, CASZ1, CAVIN3, CBL, CCDC137, CCDC24, CCDC57, CCDC8, CCDC85C, CCDC88B, CCDC88C, CCDC90B, CCKAR, CCKBR, CCL16, CCL5, CCNP, CCNT1, CDC42EP4, CDC42EP5, CDC73, CDH15, CDH23, CDK2AP1, CDT1, CDX1, CEACAM16, CELSR1, CELSR3, CFAP100, CFAP141, CFAP299, CFAP70, CFHR4, CFTR, CHD5, CHD9, CHI3L1, CHRNA5, CHRNB1, CHRNB4, CHRNE, CIB4, CILP2, CINP, CKM, CLDN6, CLEC9A, CMC1, CNOT1, COL4A2, COL5A1, COL9A3, COMMD10, COPS4, CORO1C, CORO2B, COX6B2, CPLX1, CPQ, CRACD, CREB5, CRIM1, CRIPT, CRISPLD2, CRTAC1, CRX, CRYGD, CRYL1, CSF2, CSMD2, CTSG, CUX2, CX3CL1, CXCL14, CYFIP1, CYGB, CYP1B1, CYP26C1, CYP27C1, CYP2J2, CYP7B1, CYS1, CYTH4, DAB1, DAPK2, DAPP1, DCBLD2, DCK, DDX23, DEF6, DENND3, DENND5B, DGCR8, DGKA, DGKZ, DIAPH3, DIP2C, DKK4, DNAJC11, DNAJC14, DNAJC5, DNALI1, DNASE1L3, DPEP2, DSCAM, DSCAML1, DTWD2, DUS2, DUSP2, DUXA, EBF1, EBF3, ECH1, ECHS1, EEF1A2, EFCC1, EFEMP2, EFR3B, EGF, EGFR, EGLN1, EIPR1, ELL2, EML6, ENOX1, ENPP6, ENTPD7, EPHB4, EPS15, EPS8L2, ERC2, ERGIC2, ERH, ERICH1, ERRFI1, ESAM, ESRP2, ESRRB, EVX1, EXD3, EXOC3L2, EXT1, EYA3, FA2H, FAAH, FADD, FAM110D, FAM131C, FAM174A, FAM174B, FAM180B, FAM20C, FAM219A, FAM234B, FAM53B, FAM89A, FARP1, FASN, FAT3, FAT4, FBLIM1, FBN1, FBRSL1, FBXO27, FERMT1, FGF14, FGFBP1, FHL3, FITM1, FOXF2, FOXK1, FOXL2NB, FOXN4, FOXP1, GABRB1, GAK, GAL3ST4, GALNT2, GALNT3, GALNT7, GALNT8, GALNT9, GALNTL6, GALR1, GAPDHS, GAS2L2, GATA4, GCFC2, GFPT2, GGACT, GIMAP4, GIPR, GJA9, GK5, GLCCI1, GLI2, GLI3, GLIS1, GLIS2, GLS2, GLT1D1, GLT8D2, GMDS, GML, GNA12, GNG12, GNG7, GNGT1, GOLT1A, GPATCH1, GPATCH3, GPC1, GPC5, GPIHBP1, GPN2, GPR132, GPR176, GPR180, GPR4, GPR65, GPRIN3, GPSM1, GPSM3, GPX7, GRAP2, GRIK3, GRIN2B, GRIP2, GRM4, GRM6, GTF2A2, GTSF1, HDAC1, HDAC4, HDDC2, HDGFL1, HEATR4, HELB, HIBADH, HIGD1B, HIP1, HK2, HMCN1, HMHB1, HOXA2, HOXA4, HOXA5, HOXA6, HOXA7, HOXB3, HOXB4, HOXB9, HOXC4, HPCA, HPCAL4, HS3ST3A1, HSPA12B, HUS1, IBA57, IDH2, IGFBP2, IGSF21, IL17D, IMPA2, INO80, INPP5A, INPP5E, IRF2BP1, IRF8, IRS2, ISG15, ITGA9, ITPR3, JAKMIP3, KAZALD1, KCNA5, KCNE3, KCNK12, KCNK3, KCNK5, KCNQ3, KDF1, KDM4B, KIAA1217, KIF26A, KIF26B, KLF13, KLF17, KLHL29, KMT2A, KNDC1, KPTN, KRT28, KRT9, KSR2, KY, LAG3, LAMA5, LAPTM4B, LATS2, LCE3A, LCN10, LCN6, LCN8, LDLRAD3, LGTN, LIME1, LINGO3, LMNB1, LMX1B, LOC728743, LPCAT1, LRP11, LRRC8E, LRRFIP1, LRRN4, LSM2, LTBR, LY6G5C, LY96, LYPD5, LZIC, MAFA, MAGOH, MAK, MAMSTR, MAN1C1, MAP3K8, MAP3K9, MATCAP2, MBD3, MBOAT1, MCHR1, MCU, MDC1, MDFI, MEDAG, MEGF11, MEGF6, MESP1, METAP1D, MFSD2B, MGAT4C, MGAT5, MGMT, MIA3, MIEN1, MIER2, MIGA1, MIP, MIS12, MLLT6, MMEL1, MMP15, MOCOS, MOGAT3, MORN3, MPC1, MRC2, MROH6, MRPL1, MRPS10, MSH4, MSH6, MSI2, MSS51, MTCH2, MTERF1, MTMR9, MTOR, MUC2, MUCL3, MUL1, MYBPH, MYH15, MYL2, MYO5C, MYPN, MYT1L, NABP2, NACC2, NADSYN1, NALF1, NAPB, NAPSA, NARS1, NAT1, NCCRP1, NCOA6, NCS1, NDST3, NDUFAB1, NDUFAF1, NDUFC1, NEBL, NECTIN4, NEIL3, NEK4, NES, NFIB, NHERF1, NINJ2, NKAIN1, NKD2, NKX2-3, NLGN2, NLRP6, NOL3, NOM1, NOS3, NOTCH1, NOTCH4, NOX3, NPDC1, NPFFR2, NPHP4, NR4A2, NRBP2, NRTN, NTNG2, NUAK2, NUP42, NXNL1, OCA2, OCEL1, ONECUT3, OR4K14, ORMDL3, OTOP3, P4HB, PAFAH1B1, PAK2, PALS1, PARG, PARP12, PAX9, PBX1, PCDHB4, PCDHB6, PCGF5, PCIF1, PCNX1, PCSK5, PDE1C, PDE6A, PDK2, PDXP, PEBP4, PELI2, PELP1, PEX11G, PEX14, PEX7, PFAS, PFKFB3, PFN3, PGAM2, PGLS, PGM5, PHACTR1, PHLPP2, PHRF1, PHYH, PI16, PIEZO2, PIK3R2, PIP4K2A, PIWIL3, PLA2G4D, PLAAT4, PLCD3, PLCD4, PLD4, PLEK, PLPP4, PLXNA1, POLR2G, PPFIA4, PPFIBP2, PPL, PPP1R12C, PPP1R27, PPP1R3C, PPP2R2C, PRKAG2, PRKCA, PRKCG, PRKCH, PRKCZ, PRPSAP1, PRR19, PRRT3, PRSS50, PSD, PSMA1, PSMB2, PTDSS2, PTMS, PTPRG, PXDN, PYCR2, PYM1, QPRT, QRFPR, R3HDM4, RAB1B, RAB8A, RAD23A, RAD52, RAPGEF4, RASA3, RASGEF1C, RASL11B, RAX2, RBFOX3, RBM25, RBM44, RBP4, RCSD1, REEP3, REST, RETN, RETREG1, RFTN2, RGCC, RGS6, RGS7, RHOD, RINL, RIPOR1, RIPOR2, RNF125, RNF217, RNF44, ROBO1, RP1, RP1L1, RPH3AL, RPRD2, RPS18, RPS3A, RPS9, RSL1D1, RSPO1, RUNX1, RUNX3, RXRA, RXRB, RYBP, RYR2, S100A11, S100A5, SACK1H, SAFB2, SAPCD2, SARAF, SCHIP1, SCT, SDCBP2, SDHAF1, SECTM1, SEL1L2, SEMA3F, SEMA6B, SENP3, SERPINB6, SERTAD2, SESN1, SFMBT2, SFSWAP, SGPP2, SH3BP1, SH3BP5L, SH3TC1, SHANK3, SHC2, SKAP2, SKI, SLC22A8, SLC25A23, SLC25A41, SLC2A1, SLC34A2, SLC34A3, SLC35E2B, SLC45A1, SLC45A3, SLC45A4, SLC47A1, SLC52A3, SLC5A7, SLC6A18, SLC8A2, SLC9A3, SLC9D1, SLITRK5, SMAD3, SMAD4, SMCO2, SNAP47, SNRPD3, SNTG2, SNX8, SORCS2, SORCS3, SORL1, SOX7, SP2, SPDEF, SPDL1, SPEG, SPICE1, SPIDR, SPMAP1, SPRED2, SPTBN4, SRPK2, SSC5D, SSR3, ST14, ST18, ST3GAL4, ST8SIA2, STAT4, STK24, STK32C, STOX2, SULT2B1, SWAP70, SYNE3, SYTL1, TAFA1, TAGLN2, TAMALIN, TBC1D1, TBCD, TBKBP1, TBL1XR1, TBL2, TBX10, TBX2, TBX4, TCERG1L, TECTA, TEKT5, TEX2, TFAP4, THAP3, THSD4, THSD7A, TIAM2, TINAGL1, TLCD3B, TLDC2, TLR9, TM2D1, TM4SF1, TM4SF19, TMEM120B, TMEM151B, TMEM163, TMEM181, TMEM184A, TMEM266, TMEM45B, TMEM62, TMIGD1, TMPRSS6, TNFAIP8, TNFRSF10D, TNFRSF11A, TNFRSF4, TNXB, TOLLIP, TP73, TPST1, TRABD, TRADD, TRHDE, TRIM35, TRIM47, TRIM65, TRIML1, TRIP10, TRMT61A, TRPM2, TRPM4, TRPS1, TRPV1, TSBP1, TSEN54, TSNARE1, TSPAN13, TSPAN33, TTC9, TTLL8, TTR, TUB, TULP2, TWIST1, TXLNA, TXN2, TXNDC11, TYRO3, UBE3C, UCMA, UGCG, UGGT2, UGT3A1, UNC5B, UNC93B1, UPF1, UPK1A, UQCC4, USP25, USP43, USP7, UST, UTRN, VANGL1, VARS1, VENTX, VIPR2, VNN2, VPS52, VSNL1, VWA2, WDFY1, WDR11, WDR27, WDR37, WDR43, WDR49, WDR72, WDR86, WDR88, WFIKKN2, WNT3A, WNT5A, WNT7A, WTIP, XKR4, XRCC5, XXYLT1, XYLT1, YES1, YJEFN3, YWHAG, ZAP70, ZBTB17, ZBTB38, ZBTB46, ZBTB47, ZC3H3, ZC3H6, ZDHHC5, ZFYVE28, ZHX2, ZKSCAN8, ZNF236, ZNF394, ZNF423, ZNF517, ZNF518B, ZNF574, ZNF594, ZNF608, ZNF628, ZNF684, ZNF697, ZNF766, ZNF775, ZNF786, ZNF787, ZNF790, ZNF843, ZNRF1, ZP2, ZSWIM4

Column: jci-135-182100-s300.xlsx-FIgure_5B-heatmap_without_PTBP2
Genes (868): AARD, ABCA6, ABCA8, ABCA9, ABCC9, ACAN, ACKR3, ACTC1, ADA2, ADAM19, ADCY1, ADD2, ADGRG1, ADGRG6, ADGRL4, ADH1B, ADRA2A, AFF3, AGPAT1, AGTR1, AJAP1, AK6, AKR1C1, ALDH1A1, ALDH1A3, ALG8, AMIGO2, ANKRD1, ANO4, APCDD1, APOE, APOL1, APOL3, AQP1, AQP9, AR, ARL6IP4, ASS1, ATF4, ATF5, ATG3, ATP5ME, ATP5PD, ATP5PF, ATP6V0E1, ATP6V1G2, ATP8B4, AURKAIP1, BAD, BCAM, BCAS1, BCAS2, BDKRB1, BGN, BHLHE22, BMP4, BRINP1, BTF3, C10orf105, C11orf87, C12orf57, C19orf53, C1orf115, C2, C3, CA12, CACNB4, CACNG7, CADM1, CBX3, CCAR1, CCDC112, CCDC12, CCDC124, CCDC137, CCDC59, CCDC85A, CCDC85C, CCL2, CCN2, CCN4, CCN5, CCNB2, CD14, CD40, CD70, CDH18, CDH2, CDON, CENPX, CEP112, CEP290, CERS4, CFAP36, CFB, CFD, CH25H, CHAC1, CHCHD10, CHCHD3, CHCHD5, CHDH, CHI3L1, CHMP2A, CHMP4A, CHRDL1, CHST15, CLASRP, CLDN11, CLDN23, CLEC2B, CLEC3B, CLGN, CLTB, CLU, CMAS, CNN1, CNPY2, COA4, COA6, COA8, COL11A1, COL14A1, COL4A1, COL4A2, COL8A1, COLEC12, COMMD6, COPS9, COX4I1, COX5B, COX6C, COX7A1, COX7B, CPA4, CPB1, CPE, CPM, CPXM1, CPZ, CRACD, CRIP1, CRLF1, CSGALNACT1, CTF1, CTSC, CTSL, CTSZ, CWC27, CYP19A1, CYP2S1, CYP7B1, DACT1, DAPK1, DBI, DCN, DDX3Y, DDX59, DEK, DEMA1, DEPP1, DEPTOR, DIO2, DISP2, DMKN, DNAJB11, DNAJC2, DNAJC24, DNALI1, DPT, DPYSL4, DSP, DTX4, DUSP23, EBNA1BP2, ECHDC3, EDF1, EDIL3, EEF1B2, EEF1D, EEF1G, EFNB3, EGFL6, EGR1, EGR2, EIF1AY, EIF3D, EIF3G, EIF3H, ELAPOR2, ELOB, ELOC, ELOVL2, EMB, EN1, ENTREP3, EPDR1, EPHB6, ERAP2, ERG28, ESF1, ETAA1, ETFB, ETNK2, EVI2A, EVI2B, EYA4, F2R, F2RL2, FABP3, FAIM2, FAM107B, FAM50A, FBL, FBLN1, FBLN2, FBLN7, FBN2, FDX2, FGF10, FGF18, FGF9, FGL2, FKBP3, FLG, FMN1, FMO1, FMO2, FMOD, FNDC1, FNTA, FOS, FOSB, FOXC2, FOXF1, FOXL2, FOXL2NB, FOXQ1, FRMPD4, FTL, FXR1, G0S2, G6PC3, GADD45A, GADD45GIP1, GALNT13, GALNT15, GATD3, GDF10, GDF6, GGCT, GLDN, GLI1, GNAO1, GNAS, GNAZ, GNL3, GOLGA4, GPATCH4, GPC3, GPR137, GPR137B, GPR68, GPRC5A, GPRC5B, GPX3, GPX4, GREM2, GRIA1, GRIK2, GRIN2D, GSTM1, GSTM5, GTF3A, GTF3C6, GTSF1, GYPC, HAPLN1, HAPLN3, HAS2, HEBP2, HGSNAT, HHEX, HMGA2, HMGB2, HMGN2, HMGN3, HNRNPA1, HNRNPA2B1, HNRNPD, HOMER3, HORMAD1, HOXA1, HOXA13, HOXB3, HOXB4, HOXB5, HOXB6, HOXB7, HOXB8, HOXB9, HOXC10, HOXC11, HOXC8, HOXD10, HOXD11, HR, HRAS, HRK, HSBP1L1, HSPB8, HTATSF1, HTR2B, ID1, IFI27, IFIT1, IFT22, IFT74, IFTAP, IGDCC4, IGFBP5, IGFBP6, IGFBP7, IGSF10, IK, IL13RA2, IL18R1, IL20RB, IL33, IL33R, ING2, INHBA, INHBB, INSYN2B, IRAG1, IRF4, ISG15, ISL2, ISM1, ITGA11, ITGAE, ITIH5, JAGN1, JAM2, JUP, KCNA4, KCND2, KCNH1, KCNH5, KCNJ15, KCNJ6, KCNK15, KCNK9, KCNQ5, KDM5D, KHDRBS3, KIT, KIZ, KRT19, KRT7, KTN1, L1CAM, LAMA5, LAMTOR2, LARP7, LDLRAD4, LEO1, LGALS9, LHX9, LIMCH1, LIMS2, LIPC, LMBR1L, LOC102724560, LOC107987020, LPXN, LRRC15, LRRC32, LSP1, LTV1, LUC7L3, LXN, LY6K, LYAR, LYPD6, MAB21L1, MAF, MAFB, MAGEF1, MAGOH, MAN1C1, MANF, MAOA, MARCHF4, MBP, MC4R, MCEE, MDK, MEA1, MED4, MEDAG, MEOX2, MEST, METTL5, MFAP3L, MFAP5, MGP, MICAL2, MICOS13, MITD1, MIX23, MLLT11, MMP3, MNAT1, MOCS2, MPHOSPH10, MPHOSPH6, MPPED2, MRFAP1L1, MRGPRF, MRPL1, MRPL14, MRPL27, MRPL32, MRPL33, MRPL40, MRPL54, MRPL57, MRPS15, MRPS26, MRPS7, MSC, MSMO1, MSX2, MT-CO1, MT-CO2, MTIF2, MTIF3, MX2, MYL6B, MYL9, MYLIP, MYLK, MZT2A, MZT2B, NACA, NCBP2AS2, NDNF, NDUFA1, NDUFA13, NDUFA5, NDUFAF2, NDUFAF8, NDUFB1, NDUFB10, NDUFB2, NDUFB3, NDUFB6, NDUFB8, NDUFB9, NDUFS5, NDUFS6, NDUFS8, NEDD8, NFU1, NHERF2, NKX2-6, NLGN4Y, NOB1, NOL7, NOP53, NOP56, NOSIP, NOX4, NPIPA5, NPTX1, NR0B1, NR4A2, NR5A2, NREP, NRM, NRN1, NSA2, NSRP1, NT5C3B, NTF3, NTM, NTN1, NUCB2, NUCLEOLIN, NUDT2, NUPR1, OAS2, OPCML, OPTN, OSR1, OSR2, OXTR, PAX3, PAX8, PCBP3, PCDH10, PCDH7, PCSK2, PCSK9, PDAP1, PDCD10, PDCD5, PDE1C, PDE3A, PDE5A, PDGFD, PDPN, PET100, PFDN4, PFDN5, PGM5, PHACTR3, PI16, PIANP, PIEZO2, PIGU, PIGZ, PIN1, PIN4, PITX1, PKD1L2, PLA2G2A, PLAAT4, PLEKHA2, PLPP2, PLXDC1, PLXDC2, PLXNC1, PNLDC1, PNMA2, PNRC2, POLR2J, POSTN, POU2F2, PPARGC1A, PPL, PPP1R14A, PQBP1, PRAG1, PRELP, PRKG2, PRR15, PRRG3, PSG1, PSG4, PSMA7, PSMC3, PSMC5, PSMC6, PTGDS, PTGER2, PTGER3, PTGIS, PTS, PTX3, RAB13, RAB27B, RAB38, RAB3B, RAP2C, RARRES1, RARRES2, RASIP1, RASL11A, RASL12, RBIS, RBM34, RBM41, RBM6, RETREG1, REXO2, RGCC, RGS2, RGS4, RGS7, RIDA, RIPOR3, ROBO2, ROMO1, RPL10A, RPL11, RPL12, RPL13, RPL14, RPL18A, RPL19, RPL21, RPL22, RPL22L1, RPL23, RPL23A, RPL24, RPL26, RPL27, RPL27A, RPL29, RPL3, RPL31, RPL32, RPL34, RPL35, RPL36, RPL36AL, RPL37, RPL37A, RPL38, RPL5, RPL6, RPL7, RPL7A, RPL8, RPL9, RPLP1, RPLP2, RPS11, RPS12, RPS15, RPS15A, RPS16, RPS17, RPS18, RPS19, RPS19BP1, RPS2, RPS20, RPS21, RPS24, RPS25, RPS26, RPS27, RPS27A, RPS28, RPS29, RPS3, RPS3A, RPS4X, RPS4Y1, RPS5, RPS6, RPS8, RPS9, RRS1, RSPO3, RSPO4, RTN4RL2, RUBCNL, RUNX3, RXFP1, S100A10, S100A13, S100A6, SACK1D, SAFB2, SAMD11, SAMD5, SARNP, SBSN, SCAMP2, SCAMP5, SCAND1, SCN9A, SDF2L1, SDHAF4, SDK1, SEC61G, SECTM1, SEL1L3, SELENOH, SELENOP, SEM1, SEMA3B, SEMA3F, SEMA5A, SERINC2, SERPINB2, SERPINB7, SERPING1, SERTAD4, SEZ6L2, SFRP2, SHANK2, SHC2, SHISA3, SIM1, SIPA1L2, SIRPB1, SIX2, SLC14A1, SLC29A1, SLC2A1, SLC38A4, SLC39A8, SLC40A1, SLC43A3, SLC47A1, SLC4A4, SLC5A6, SLC61A1, SLC67A1, SLC7A7, SLC8A1, SLIRP, SMARCB1, SMARCD3, SMIM26, SMOC1, SMOC2, SMS, SNAPC5, SNCA, SNED1, SNRNP25, SNRPD2, SNRPE, SNRPF, SNRPG, SNW1, SNX10, SOD3, SOX11, SOX9, SP100, SPINT2, SPON1, SPON2, SPRY1, SRD5A2, SRP14, SRSF5, SSB, SSBP1, SSTR1, ST8SIA1, STEAP4, STK32B, STON2, STRA6, STUM, STX4, SULF1, SULF2, SURF2, SVBP, SYNGR2, SYNGR3, SYNPO, SYPL2, SYT14, SYT7, TAF12, TAF13, TAF15, TAF1D, TAFA5, TAGLN, TATDN1, TBC1D19, TBCA, TBX1, TCEAL3, TCEAL4, TCF21, TENT5C, TEX261, TFAP2A, TFPT, TGFBI, TGM2, THAP4, THBD, THOC7, THYN1, TIMM10, TIMM21, TIMM9, TIPE3, TLE5, TLR4, TMA7, TMEM176A, TMEM176B, TMEM179B, TMEM255A, TMEM37, TMEM59L, TMSB10, TMSB4X, TMTC1, TNFAIP6, TNFRSF11B, TNFRSF19, TNFSF9, TNNT1, TOMM7, TP53TG3D, TPM1, TPM2, TPP1, TPR, TPRG1, TPT1, TRHDE, TRIM58, TRIM67, TRPC6, TSPAN13, TSPAN18, TTC1, TXN, TYW3, UACA, UBL5, UBXN1, UCHL1, UFC1, UFM1, UPF3B, UQCC2, UQCRB, UQCRH, USE1, USP9Y, UTP14A, UTY, VAMP5, VANGL2, VAT1L, VIT, VSIR, WASHC2C, WNK4, WNT2, WNT2B, WNT5A, XAF1, XCR1, XG, XPA, XPNPEP2, YBX1, ZC3H15, ZCRB1, ZDHHC4, ZFPM2, ZFY, ZIC1, ZIC4, ZNF146, ZNF23, ZNF277, ZNF32, ZNF354A, ZNF365, ZNF385D, ZNF428, ZNF467, ZNF480, ZNF76, ZNF804A, ZNHIT1, ZRSR2, ZSWIM7

Column: jci-135-182100-s300.xlsx-Figure_5D-circos_plot_Osteochondrodysplasia
Genes (682): ACACA, ACAN, ACHE, ACVR1, ACVR2A, ACVR2B, ADAM15, ADAM19, ADAMTS1, ADAMTS12, ADAMTS14, ADAMTS2, ADAMTS3, ADAMTS4, ADAMTS5, ADAMTS7, ADAR, ADRB2, AEBP2, AHDC1, AKT1, ALPL, ALYREF, AMH, ANKH, ANO6, ANXA2, ARID5B, ARL4A, ARRB2, ASCC3, ASF1A, ASPN, ATF4, ATG4B, ATP2B1, ATP5F1B, ATP6AP1, ATP6V1B1, ATP8B2, ATRAID, AXIN1, AXIN2, B3GALT6, B3GAT3, BAMBI, BCAP29, BCL2, BCOR, BCORL1, BHLHE40, BMP1, BMP2, BMP2K, BMP3, BMP6, BMP8A, BMPR1A, BMPR1B, BMPR2, BPNT2, C1QBP, C9orf72, CAB39, CALM1, CAMK4, CAT, CBFB, CBS, CCDC134, CCDC154, CCDC47, CCDC6, CCDC88A, CCN1, CCN2, CCN4, CCND1, CCR1, CD109, CD81, CDH11, CDK6, CDKN1C, CEBPA, CEBPB, CEBPD, CEP250, CEP55, CHPF, CHPF2, CHRD, CHRDL2, CHST11, CHST12, CHST13, CHST15, CHST3, CHST7, CHSY1, CHSY3, CIITA, CLDN18, CLEC11A, CLIC1, CLTC, CNNM4, COL10A1, COL11A1, COL13A1, COL1A1, COL1A2, COL5A1, COL5A2, COL6A1, COLEC10, COMP, CPLANE2, CREB1, CREB3L1, CRIM1, CRKL, CRTC1, CSF1, CSF1R, CSGALNACT1, CSGALNACT2, CSRP2, CST3, CTBP2, CTHRC1, CTNNB1, CTNNBIP1, CTSB, CTSK, CTSL, CTSS, CUL4B, CYGB, CYP24A1, CYP27B1, CYTL1, DCHS1, DDAH1, DDR2, DDX21, DDX5, DHRS3, DHX36, DHX9, DIP2A, DLL1, DLL3, DLX2, DNAI3, DNAJC13, DNMT3B, DSE, EBP, ECM1, EDNRA, EGFR, EGR2, EIF2AK3, EIF4A3, ELK4, ELP4, EMILIN1, EMSY, ENAM, ENG, ENPP1, EOMES, EPB41L5, EPHA2, ERCC2, ERRFI1, ESRRA, EXT1, EXT2, F2R, FAM20A, FAM20C, FAP, FARP2, FASN, FBL, FBN1, FBN2, FBXL15, FBXO5, FBXW7, FERMT2, FGF1, FGF18, FGF2, FGF5, FGF7, FGF9, FGFR1, FGFR2, FGFR4, FGR, FHL2, FIGNL1, FOS, FOXA1, FOXC1, FOXC2, FOXN3, FOXP1, FREM1, FRZB, FSTL3, FURIN, FZD1, FZD2, FZD3, FZD4, FZD5, FZD6, FZD7, FZD8, FZD9, GAB2, GABBR1, GAS6, GATA6, GDF10, GDF5, GHR, GIT1, GLI1, GLI2, GLI3, GLO1, GNA11, GPC3, GPLD1, GPM6B, GPR137, GPR137B, GPR68, GREM1, GSK3B, GTPBP4, HAND2, HDAC2, HDAC4, HDAC7, HES6, HES7, HEY1, HGF, HIF1A, HIRA, HMGA2, HMGCS1, HNRNPC, HNRNPU, HOXA1, HOXA2, HPRT1, HSD17B4, HSPE1, HTT, IARS1, ID1, ID3, ID4, IFITM1, IFT140, IFT88, IGF1, IGF1R, IGFBP3, IGFBP5, IGSF10, IL23A, IL6, IL6R, IL6ST, ILK, INHBA, INPP5D, INPPL1, INSIG1, INSIG2, INTU, IREB2, IRF6, IRX5, ISG15, ITGA11, ITGA2, ITGB1, ITGB1BP1, JAG1, JAG2, JAK2, JARID2, JUNB, JUND, KAZALD1, KDM6A, KIF3A, KL, KLF10, KLF4, KLF5, KREMEN1, KREMEN2, LARP6, LATS1, LEF1, LEP, LGR4, LILRB3, LIMD1, LOC102724560, LOX, LRP3, LRP4, LRP5, LRP6, LRRC17, LRRK1, LTBP3, MACF1, MAFB, MAP2K6, MAPK1, MAPK10, MAPK11, MAPK12, MAPK13, MAPK14, MAPK3, MAPK6, MAPK7, MAPK8, MAPK9, MATN1, MBTD1, MDK, MED12, MEF2C, MEF2D, MEGF8, MEIS1, MEN1, MESD, MFAP4, MGP, MINPP1, MITF, MIXL1, MMP1, MMP10, MMP11, MMP13, MMP14, MMP15, MMP16, MMP17, MMP19, MMP2, MMP23B, MMP24, MMP27, MMP28, MMP3, MMP8, MN1, MRC2, MSX2, MTF2, MTHFD1, MTHFD1L, MTOR, MYBBP1A, MYOC, NAB1, NAB2, NABP2, NBR1, NCAPG2, NDST1, NECTIN1, NEDD9, NF1, NFE2L2, NIPBL, NKX3-2, NLK, NOCT, NODAL, NOG, NOS3, NOTCH1, NOTCH2, NOTCH3, NOTCH4, NPNT, NR1I3, OSCAR, OSR1, OSTF1, OSTM1, OXT, P2RX7, P3H1, P3H2, P3H3, P3H4, PAFAH1B1, PAM16, PARP8, PAX6, PBX1, PBX3, PCOLCE, PDGFRA, PDGFRB, PDLIM7, PENK, PEPD, PEX7, PHB1, PHEX, PHF6, PHOSPHO1, PIAS1, PIAS3, PIK3C2A, PIK3C2B, PIK3C3, PIK3CA, PIK3CB, PIK3CD, PIK3R1, PIK3R2, PIK3R3, PIK3R4, PITX2, PKDCC, PLAT, PLAU, PLCH1, PLOD3, PLXNB1, POU5F1, PPARA, PPARD, PPARG, PPARGC1B, PPP2CA, PPP3CA, PRICKLE1, PRKACA, PRKAR1A, PRKCA, PRKCD, PRKCE, PRKCH, PRKCI, PRKCZ, PRKD1, PRKDC, PRRX1, PRXL2A, PSMC2, PTCH1, PTGER4, PTGS2, PTH1R, PTHLH, PTK2, PTK2B, PTN, PTPN11, PXYLP1, RAB23, RARB, RARG, RASSF2, RBMX, RBPJ, RCN3, RDH10, REST, RETREG1, RETREG2, RETREG3, RFLNA, RFLNB, RGCC, RGS10, RHOA, RIC1, ROCK1, ROCK2, ROR2, RORB, RPL38, RPS15, RRAS2, RRBP1, RSL1D1, RUNX1, RUNX2, RXRA, RXRB, RYR1, S1PR1, SACK1H, SATB2, SBDS, SBNO2, SCHIP1, SCIN, SCUBE3, SCX, SEMA4D, SEMA7A, SERPINB7, SERPINH1, SESN1, SETD2, SFRP1, SGMS2, SH3PXD2A, SHOX2, SIGLEC15, SIRT7, SIX1, SIX4, SKI, SLC20A1, SLC24A3, SLC24A4, SLC26A2, SLC2A12, SLC38A2, SLC39A1, SLC39A3, SLC4A2, SLC8A1, SLC9B2, SMAD1, SMAD2, SMAD3, SMAD4, SMAD5, SMAD6, SMAD7, SMAD9, SMO, SMOC1, SMPD3, SNAI1, SNAI2, SND1, SNRNP200, SNX10, SORT1, SOX11, SOX6, SOX8, SOX9, SP3, SPP1, SRC, SRF, SRGN, STAT1, STAT5B, STC1, STIM1, SUCO, SUFU, SYNCRIP, TAPT1, TBX1, TBX15, TBX3, TBX6, TCF4, TCF7L1, TCIRG1, TCTA, TEAD1, TEAD2, TENT5A, TET1, TF, TFE3, TFIP11, TFRC, TGFB1, TGFB2, TGFB3, TGFBR1, TGFBR2, THBS3, THRA, TIMP3, TLR3, TLR4, TMEM107, TMEM119, TMEM178A, TMEM38B, TMEM53, TMEM64, TMPRSS6, TNC, TNFAIP6, TNFRSF11A, TNFRSF11B, TNS2, TNXB, TOB1, TOB2, TOX, TP53INP2, TP63, TPM4, TRAF6, TRAM2, TRERF1, TRIM28, TRIM5, TRPM4, TUFT1, TULP3, TWIST1, TWIST2, TWSG1, TXLNG, UBASH3B, UBR5, UCN, UFL1, UGDH, VAV3, VCAN, VDR, VEGFA, VEGFC, VIM, VIPAS39, VPS33B, VSIR, WDCP, WDFY2, WDHD1, WDR19, WLS, WNT10B, WNT16, WNT2, WNT2B, WNT3, WNT4, WNT5A, WNT5B, WNT7B, WNT9A, WWOX, WWTR1, XYLT1, XYLT2, YAP1, ZBTB16, ZBTB40, ZFHX4, ZHX3, ZMPSTE24, ZNF281, ZNF462, ZNF675

Column: jci-135-182100-s300.xlsx-Figure_5E-circos_plot_Neurodevelopment
Genes (595): ABHD17B, ABI2, ABI3, ACHE, ACSL6, ADAM10, ADGRG1, ADRA2A, ADRA2C, ADRB2, AGTPBP1, AKIRIN2, AKNA, AKT1, AKT2, AKT3, ALDH1A2, ALDH1A3, ANXA3, AP2A1, AP2A2, APAF1, APLP1, APP, APPL2, AQP1, ARC, ARF1, ARHGAP11B, ARHGAP33, ARHGAP35, ARHGAP44, ARHGEF2, ARHGEF9, ARL13B, ARMCX5-GPRASP2, ARTN, ASIC2, ASPM, ATAT1, ATF5, ATG16L1, ATIC, ATP1A3, ATP1B2, ATP2B4, ATP7A, ATRX, AVPR1A, AXL, B2M, BAD, BAIAP2, BAX, BBS1, BBS2, BBS4, BCAN, BCL11B, BDNF, BMERB1, BMP2, BMPR1A, BNIP3, BSN, BTBD3, BTG2, C12orf57, C1QL3, C21orf91, CACNA1C, CACNG7, CAMK2B, CAMK4, CAPRIN1, CAPRIN2, CASK, CASP3, CCDC85C, CD34, CDC42, CDH1, CDH11, CDH2, CDK5, CDK5R1, CDK5R2, CDK6, CDON, CEND1, CEP120, CERS2, CFL1, CHD7, CLDN11, CLSTN1, CLSTN3, CNP, CNTNAP2, COL3A1, CORO1A, CORO1C, CPLX1, CREB1, CRIPT, CRK, CRKL, CSF1, CSF1R, CSNK2A2, CSPG4, CTNNA1, CTNNB1, CXCL12, DAB1, DAB2IP, DAG1, DAGLA, DAGLB, DBN1, DCLK1, DCLK2, DCT, DHX36, DIP2A, DIXDC1, DLC1, DLG1, DLG2, DLG3, DLG4, DLL1, DLX1, DLX2, DNAH5, DNAJB1, DNM3, DOCK10, DOCK7, DPCD, DRAXIN, DRD1, DTNBP1, DVL1, DYNC2H1, E2F1, EEF2K, EFHC1, EGF, EGFR, EHMT2, EIF2B5, EIF4EBP1, ELL3, EML1, EMX2, EOMES, EPHA4, EPHB1, EPHB2, EPHB3, EPHB4, EPHB6, ERBB2, ERBB4, ERC1, EXT1, EYA1, EZH1, EZH2, F2RL2, FAT4, FBXO15, FBXO45, FEZ1, FGF13, FGF2, FGFR2, FKBP8, FOS, FOXA1, FOXG1, FOXO1, FOXP1, FOXP2, FRS2, FUT1, FUT4, FYN, FZD3, FZD6, FZD9, GABBR1, GABBR2, GAD1, GAP43, GART, GATA2, GATA6, GFAP, GJC2, GLI1, GLI2, GLI3, GLRB, GLS, GLUL, GNAI2, GPC4, GPC6, GPHN, GRIN2C, GRIN2D, GRIN3A, GRIN3B, GRIP1, GRIP2, GRIPAP1, GRM1, GSC, GSK3B, H2AX, HAP1, HDAC1, HDAC6, HERC1, HES1, HESX1, HHIP, HIF1A, HOMER1, HOMER2, HOMER3, HOOK3, HOXC10, HOXD10, HPRT1, HRAS, HSPB1, HTR6, HTRA2, ID1, ID2, ID4, IFT20, IGF1R, IGF2BP1, IL1RAP, ILK, INHBA, INHBB, IQSEC2, ITGA6, ITGB1, ITPKA, JUN, KAT2A, KCNA3, KCNC1, KCNJ6, KDM1A, KDM2B, KIDINS220, KIF14, KIF5A, KIF5B, KIF5C, KIFAP3, KIRREL3, KLF4, KRAS, KRT15, LAMB1, LEF1, LGI1, LHX2, LHX8, LIMS2, LIN7A, LMO4, LNX2, LPAR1, LRFN4, LRP4, LRP8, LRRC4B, LRRC7, LRRK2, LRRTM2, LYN, LZTS1, LZTS3, MAGI2, MAP1A, MAP2, MAPK1, MAPK3, MAPK8IP3, MBOAT7, MBP, MCPH1, MDGA1, MDK, MELK, METTL14, METTL3, MFSD2A, MGARP, MIXL1, MKKS, MMP2, MMP8, MPP4, MSX1, MSX2, MTOR, NAP1L1, NARS1, NBN, NDE1, NDEL1, NDNF, NDST1, NDUFS2, NEFL, NES, NETO1, NETO2, NF1, NF2, NFIB, NGEF, NGF, NIN, NKX2-6, NLGN1, NLGN2, NLGN3, NLGN4Y, NODAL, NOG, NOTCH1, NOTCH2NLA, NOTCH2NLB, NOTCH2NLC, NOTCH3, NPTX1, NR2F2, NR4A2, NRAS, NRGN, NRP1, NRP2, NRXN2, NSG1, NSUN5, NTF3, NTN1, NTNG2, NTRK1, NTRK2, NTRK3, NUMB, NUMBL, OGDH, OGT, OPHN1, ORC3, OTX1, OXTR, P2RX4, P2RY12, PAFAH1B1, PAK1, PAK2, PAK3, PAK4, PALS1, PAX3, PAX6, PCM1, PDLIM5, PECAM1, PEX13, PEX5, PGAP1, PHACTR1, PHLPP2, PIK3CA, PIK3CB, PIK3CD, PIK3R1, PIK3R2, PIK3R3, PIK3R4, PITX2, PITX3, PLCB1, PLXNA1, PLXNA3, PLXNA4, PLXNB2, POFUT3, POU3F2, POU5F1, PPFIA1, PPP1R9B, PRKAA1, PRKAA2, PRKAB1, PRKAB2, PRKAG1, PRKAG2, PRKAG3, PRKAR1B, PRKCZ, PRKG1, PRMT3, PROX1, PSEN1, PSMG1, PTBP2, PTEN, PTK2B, PTN, PTPRD, PTPRS, RAB10, RAB11A, RAB27B, RAB3GAP1, RAB8A, RAC1, RAC3, RACGAP1, RAN, RAP1A, RAPGEF1, RAPGEF2, RARA, RARB, RBPJ, RELN, RERE, RFX4, RGS4, RHEB, RHOA, RIMBP2, RIMS1, RIMS2, ROBO1, RORA, RPGRIP1, RPGRIP1L, RPS6KB1, RPTOR, RRAS, RRAS2, RTN4, RTN4R, RTN4RL1, RYK, SALL1, SCN5A, SCRIB, SCYL2, SECISBP2, SEMA3A, SEMA3E, SEMA5A, SEMA6B, SEMA7A, SETD2, SHANK1, SHANK3, SHCBP1, SIN3A, SIPA1L1, SIRT2, SIX1, SKI, SLC16A2, SLC17A7, SLC1A2, SLC1A3, SLC2A1, SLC38A2, SLC6A9, SLC7A11, SLC8A1, SLIT2, SLITRK5, SMARCD3, SMO, SNAI1, SNAI2, SNAP25, SORT1, SOX9, SPINT1, SPINT2, SPTBN2, SRC, SRD5A1, SRF, SRGAP2, SRGAP2C, SSTR1, STAT3, STAU1, STAU2, STIL, STX1A, STX1B, STX3, SUFU, SUN1, SUN2, SYNE2, SYNGAP1, SYP, SZT2, TACC1, TACC2, TACC3, TAFA1, TAFA3, TAMALIN, TANC2, TARBP2, TBC1D24, TBX19, TBX3, TCTN1, TEAD3, TENT2, TIAM1, TMEM14B, TNC, TOP2B, TOX, TP53, TPM1, TRA2B, TRAPPC9, TRIO, TRNP1, TSC1, TSC2, TSKU, TTC21B, TTC8, TUBA1A, TUBB2A, TUBB2B, TUBB3, TWIST1, TWIST2, TWSG1, TYRO3, UBA6, UBB, UBE3A, UCHL5, UQCRQ, VAX2, VEGFA, VEGFC, VPS35, WASL, WDR37, WDR47, WDR62, WDR89, WNT2, WNT2B, WNT4, WNT5A, WNT7B, XAB2, XRCC1, XRN2, YWHAE, ZDHHC12, ZDHHC15, ZDHHC16, ZDHHC2, ZEB1, ZIC1, ZMIZ1, ZNF335, ZNF365, ZNF503, ZSWIM6
